Gene lists read by software from the paper's tables and supplementary files (Rummagene). Names were converted to human gene symbols, whatever the organism studied; row order is not kept.

Genes (7): CNP, RAX, MITF, PAX6, VSX2, TUBB3, GFAP
Column: mmc1.xlsx-Supplement_2-Western_blot_quantification_value_of_DFSC_on_day_3_of_neurogenic_differentiation_stimulation_n_3

Paper: PMC12254774
